Paper: PMC10644655
Source: Rummagene, which extracts columns of genes from supplementary tables. Genes are given as human symbols even where the study used another organism, and not in the table's order.

Column: 12943_2023_1884_MOESM1_ESM.docx-1-Target
Caption: time of flight (CyTOF) analysis was performed on peripheral blood mononuclear cells (PBMCs) from **1**  Additional file 1: Supplementary figure 1. Changes in peripheral blood mononuclear cell (PBMC) populations. Supplementary figure 2. Survival in YUMM1.7 melanoma model treated with lower vs. higher dose of anti-CSF1R. Supplementary figure 3. Higher dose of anti-CSF1R results in increased CCL3 and CXCL2 expression in TAM-IIs. Supplementary figure 4. Marker expression in key cell populations from CyTOF depicted via dot plot. Supplementary Table 1. Genes expressed in tumor associated macrophage (TAM) -I and TAM-II clusters. Supplementary Table 2. Antibodies used for CyTOF analysis. Supplementary Table 3. Marker expression in key PBMC populations from CyTOF
Genes (20): B3GAT1, CD14, CD19, CD27, CD274, CD28, CD38, CD4, CD40, CD86, CD8A, CEACAM8, CX3CR1, CXCR3, IL3RA, IL7R, KIT, KLRB1, NCAM1, PTPRC
